Paper: PMC9278751 (part 3 of 3)
Source: Rummagene, which extracts columns of genes from supplementary tables. Genes are given as human symbols even where the study used another organism, and not in the table's order.

Column: pgen.1009814.s002.xlsx-Table_P_WHR_MSGgenes-ENSEMBLE_ID
Genes (855): FAM171B SHROOM1 GLT8D1 RILPL2 MAST1 POLD3 TWF2 TNPO2 CERS4 DDB2 NEIL1 CCDC91 SBF2 EYA1 NR1H3 BCS1L HSD17B14 RBMS2 RIN1 BCAP29 RAB3A MAPK8IP3 PACSIN1 PLCG1 STOML1 GGT7 ABCB9 TXNDC15 PLEKHH3 LCAT STAT3 SENP3 ZMYND8 SHTN1 LMAN2 STAT1 OGFOD3 GTF3C2 CTCF CTTNBP2 FLAD1 HDGF CNKSR1 MINDY1 GRB14 SPHK2 DAPK2 COL5A3 ALG9 NFASC ALKBH5 CYC1 QTRT1 SREK1IP1 ABHD14A ECHDC1 IAH1 CCS CCDC157 SMYD4 ING3 TOP3A DLG1 DGLUCY IRF1 COPS3 KMT5B STAB1 ATP6V0D1 PRRX1 PPP4R3A OTUD4 FANCL GOLGA4 MATCAP1 PIK3R2 P3H4 CHEK2 MYL3 PELP1 GDPD3 TSPOAP1 GPAA1 NMRAL1 NPM2 MACO1 DPEP2 TP53INP2 FAN1 HARS2 FASN NSUN5 ZNF513 AP3D1 PAM MYO15A CYB561D2 CASTOR1 PBRM1 PARP3 TMEM116 SIN3B PML DNM3 ELMO2 PIGG GNL3 PEX6 NLGN2 MACIR SUCO DLG4 YIPF2 PLPP4 HYAL3 PTDSS2 OPLAH TIMM8B DIXDC1 DOC2A COL24A1 PLEKHM1 REEP2 ATP6V0A2 HSD17B6 NPRL2 KCNH4 CES4A RGS14 BIRC6 COPZ1 TRMT11 PPP6C TJAP1 CELF1 GBA1 CENPO DDAH1 TSNAXIP1 MKRN2OS SNAP47 ST7L SSR1 RBM4 WDR11 ABHD16A DOCK6 PIDD1 POLR2J KLHL18 CPLX1 VASP TCF4 PRKRIP1 DLEU7 LYPLA2 DENND6A COBLL1 MTRFR FKBP10 EZH1 ARRDC2 NCAM1 KCNH6 RNASEH2B UIMC1 IRF7 PSMA3 RUBCN DNAJA3 MRPL30 PCYT2 ASPSCR1 ENKD1 ZNF721 CLOCK KCTD20 KAT6B TTBK1 BRPF3 KANSL1 CNPY3 JAK3 ZMIZ1 FGF1 MON1A YIPF3 ZFP64 SEMA3F PEMT ZDHHC24 CAPZA2 CPNE8 DPY30 MRPL14 MAGI2 SMAD6 RANBP10 BRD8 TNFSF12 NFIX NT5C3B DYNC2LI1 TOP1 UQCC1 FAM53C SSPN ALDH16A1 UPP2 MYH7B SELENBP1 DPP3 MREG HNRNPR TTC7B MAST3 CRLS1 SLC6A1 RTBDN CEP89 SLC38A11 GMPPB DOCK5 BUD23 FSTL4 ARHGAP27 HMGCL GRK6 CLASP2 SHC4 PHF2 DUS1L TRMT6 ZNF76 DHX29 CPEB4 RILPL1 SMARCD2 PDE6B KIF22 PSMB10 SNX4 CHST8 RAI1 COG5 PPIP5K2 GATAD2A EFCAB12 CLK2 ARHGEF11 SLC50A1 NT5DC2 PDE8B ABCA9 PTGES3L KDM3B IRAG1 AOC2 DNASE1 PYCR1 NCOR2 REX1BD ELMO3 SMG5 RNF215 MVB12A MTERF2 PHAF1 LNP1 GIN1 ABLIM3 GORAB PHF7 DLAT TUBG2 ETF1 RNH1 INPP5J TP53I3 HNRNPA2B1 PAH YIPF4 STAT5A ELP6 NCOA6 LAMB1 CCDC124 C3orf18 RASA3 ABHD1 TRAIP ILRUN RBPJ RBM5 RPRD2 RAB1B TNK1 RBL2 CEP250 ACAP1 ZNF318 HEMK1 AMPD3 RRP9 HSPA4 SNUPN CCDC159 DRG2 GSAP TCTN2 MED9 DSCC1 CAND2 AFF4 RPS19BP1 ABHD11 PITHD1 ZHX3 HERC3 NBEAL2 EML4 ZPR1 TSPAN4 EPS8L2 TPPP3 GRM2 BLTP1 ST7 PPM1M KYAT3 TRIM74 MTARC2 CUL7 TFPI HMGXB4 TAMM41 CBX3 DSTYK NISCH APEH RASA4B DYM NFS1 RBFOX2 MARK4 EDEM2 UBXN11 CCDC92 CBFB SPDEF SRCIN1 PDLIM7 CTNNA1 PHYHIPL SETDB2 SEC24A UQCC5 NUFIP2 RAF1 LRP3 AARS2 DNAH1 KMT5A PI4KB FAM13B GID4 TBC1D10A MYEF2 CNOT9 ITGAV FIRRM TCP11L2 RASD2 SLC7A10 ABCE1 IFI35 TRPC4AP POLR1C MEGF11 TYK2 CENPX ANKS1A STAG1 LHX2 EXOC1 SIL1 UBA7 RABEPK UNC5A HSF4 ADAM15 ABHD14B ZBED11 SNX10 ZDHHC1 PIGC TCEA3 STMN1 BCL7B CORO7 COL11A1 BAP1 EYA2 GHDC NIT2 ABCA1 CNTNAP1 DLK2 TNFSF13 CRY1 KLC2 IFT122 ERGIC3 MTA3 DMTN ARNT LDLR CLPS POC1A CDC37 BATF3 HMCES LEO1 AAGAB LDLRAP1 PLPP1 SIGIRR ASGR1 TBL2 MRPL11 GAL3ST1 DENND5A SH2B2 ZNF334 WDR82 R3HDM2 ATG7 ACY1 SPRYD7 GLYCTK NRN1L PGPEP1 PTPN12 TRAP1 CCDC117 CCDC9B DDA1 NEURL4 CDC27 ACTN1 SIDT1 XPO5 ECPAS STIM2 TBC1D19 POLH NT5M PPIF CSTPP1 SNRNP35 DDX41 CARS2 F12 ZNF664 PLEC RHOA PDE4C RABL2A IZUMO4 PRXL2B RBM6 SLC25A22 SEPTIN8 MYO9B ZNF280D IBTK GTF2H3 DOT1L SEC14L2 WASHC3 MAFG BCAS3 ANAPC10 PRUNE1 NFATC3 TSEN2 DMXL2 MLXIPL MTDH ZNF385A SMAD1 RAMP2 RUSC1 GLYR1 PPP6R3 MLX METTL27 SLC25A12 IVD MST1 KLC4 PPFIA3 SLMAP SCYL3 SRD5A3 SMUG1 METTL8 LSM4 OSBP2 SLC30A10 TIMM10 SMG6 CC2D2A TLK1 ATPAF2 COPE U2SURP HMOX2 ITSN2 AARSD1 KREMEN1 RPL7L1 LRIG1 RNF185 SSBP4 FGF11 ECI2 CDK2AP1 SEMA3B DBF4B ITPR3 EPC1 THADA TMEM165 XBP1 DMXL1 B4GALNT4 GPATCH8 EMP3 LIPT1 CARM1 INO80E LRWD1 SUN2 ZNF483 RPL17 RBM14 SMIM7 ANO8 CHURC1 ANKS3 LTO1 ZNG1B KXD1 RUNDC3A ALDOA RPLP2 GATD1 CYTH1 ADCY9 CARMIL2 SYNGR1 SUGP1 RFNG PRMT7 PXK VEGFA VILL MRPL2 NAGLU ARHGAP26 MADD ZNF484 MPHOSPH9 STX17 SHC1 GLMP MRPS18A ILF3 FDXACB1 UQCRQ TEAD2 TMEM39A SNRPC SUGP2 PUF60 PPP2R1B FLNB WDR3 NSD1 ANAPC11 HEXD CENPT RIPOR1 BBS1 FLCN CARD19 PAM16 ZCCHC10 ASAP2 KCTD9 TMEM263 SPI1 MIEF2 TMCC1 ITPR2 AKR1E2 HIP1R WDR83 CRABP2 KIF9 FAM193B MMP24OS CENPN RSPH9 DLD MTHFD1 ETV5 HMGA1 GPS1 C1D SLC29A2 RNF123 NAA80 CNNM2 DDX55 PPP2R2A SETD2 PNPLA2 ALAS1 LRRC28 ORAI2 MEIS1 SEMA4A FBXL16 FKBP8 FAM13A CCDC57 TSPAN17 LRRC73 C16orf86 FBXL6 RBM17 TOM1 NUDT12 SLC9A5 PIP5K1A WDR5 ELN ZC3H15 PTH1R WNK2 CYBC1 ISY1 KAT2A SAT2 TCIRG1 MBD4 COQ8B KIAA0586 PIK3C2A PNPLA6 MAN1C1 MOB3A CCND3 AFMID MTFR1L CHRNB1 LYSMD4 GOSR2 MAPK3 SEPTIN12 PCNX4 ITGB1BP1 EDC4 SLC22A9 RRP36 PRR7 PRPF3 PGF ALS2CL ZNHIT6 CACNA2D2 MPRIP REV1 BABAM1 PPFIA4 ADAM23 ENTREP3 MTCL3 PCCB ATXN7L3 E2F4 ARHGAP12 EPB41L4B CENPW VPS50 FCHO1 KNSTRN NAV3 ANO10 SEC16A ANAPC1 SPCS1 SETD9 GOLGA1 CALCRL PICALM PLCD1 HERC5 RPP14 CRIP3 PES1 ATP1A2 PLXND1 MAPKAPK5 PCBP4 RPH3A SEMA3G YIF1A NSG2 SLC13A3 KLF13 ZFP36L2 DUS4L EME2 DHX58 PPFIBP1 CUL9 OGFOD2 GAD1 ACADVL CASQ1 SHMT1 TRPM4 SMAD7 LGI3 CIART NCOA1 DCAF17 ANP32E COLGALT1 FLII BECN1 CRTC1 SNX14 SCLY VDAC2 RPS6KA5 MGRN1 IPO7 SMIM29 CTNNAL1 DHPS ARHGAP9 SIPA1L1 MNAT1 RAB43 POM121 TPCN2 SCAP UCK2 SREBF1 ACLY GFOD2 FHOD1 ACD ALG1 L3MBTL3 TRIM46 MAPT PTS ATP6V0A1 RETREG3 TBC1D23 TARS2 ELP1 TEX264 FRRS1L USP4 FHIP2B NCAN CREBBP ZSCAN32 SRPK1 ALYREF PPM1A SCN2A BAX COASY MPDU1 ZC3HC1 IP6K1 CDK18 DOCK3 PSMA1 ABCC10 SBNO1 CBX5 SLC27A1 NME5 FAM228A LYPLAL1 KCNN1 PITPNM2 PEPD CRACD KEAP1 CRHR1 FGFR2 BEST1 MYL5 INSL3 SEMA6C SLC38A3 DUS2 PMF1 GASK1A IQSEC1 ACBD4 PPP2R5A IFRD2 LLGL1 CSPG5 ABRACL MAPK13 SLC38A6 KIAA0408 THBS3 KDM1A TOM1L2 CDIP1 DNM2 INTS13 DYNC1I2 NMU NICN1 RCBTB1 RND2 ACSS2 SSTR3 CTDSPL NAXD SMTN KIFAP3 PPP3CC EXTL1 RAD23A RIC8B COPG1 CCNL1 CNBP SPAG4 SMARCC1 HSCB

Column: pgen.1009814.s002.xlsx-Table_P_WHR_MSGgenes-Gene_symbol
Genes (856): SCAP KDM1A ELP6 RAI1 COL11A1 MKRN2OS CNKSR1 LDLRAP1 SSR1 PRR7 ATG7 TBC1D19 HSD17B6 PDE8B BABAM1 KDM3B MED9 NMRAL1 FANCL MPRIP GATAD2A ABHD11 ELMO3 IRF1 RNF123 HMGA1 EMP3 CDC37 CARS2 SLC13A3 TSEN2 SEMA4A STIM2 KCNH4 RPS19BP1 DYNC1I2 MRPL2 PPP2R5A GLMP RBPJ GAD1 PIK3R2 TSPAN17 STAG1 DDA1 ACADVL CNPY3 DMTN ALS2CL PITHD1 ABCA9 PPFIA4 TCIRG1 FHIP2B IZUMO4 DYNC2LI1 PEX6 SBNO1 PSMA1 NBEAL2 ABHD14B RBFOX2 TIMM10 RND2 DLD DBF4B AKR1E2 SPDEF PLPP1 GNL3 MST1 CELF1 PRXL2B NRN1L SETD9 KANSL1 TWF2 RILPL1 CORO7 PPP4R3A SNRNP35 U2SURP KLHL18 SMG6 TTBK1 GMPPB RBM5 MOB3A RPS6KA5 ILRUN ATPAF2 COPE CRTC1 DYM DHPS VASP SLC9A5 ADCY9 MAN1C1 MTCL3 HSCB CIART RIN1 PTDSS2 HIP1R POLR2J SUGP2 MYL5 PPP2R2A SNX4 TOM1L2 NSUN5 PPM1M SRD5A3 ZNHIT6 AARSD1 FSTL4 SSTR3 DOCK6 SNUPN CRACD HMGXB4 ANAPC10 NSD1 KAT6B DPP3 CCDC91 SIPA1L1 TNFSF12 SREK1IP1 GIN1 CLPS DMXL2 CEP89 TOM1 DOC2A TCP11L2 RCBTB1 PPIF ABHD1 GID4 SLC25A12 BATF3 MAPK13 PGPEP1 CYB561D2 MBD4 PIDD1 TUBG2 SBF2 DNAH1 RAB1B GOLGA4 CARMIL2 PPP2R1B MATCAP1 ATP6V0A1 SH2B2 CCNL1 TNPO2 STAB1 FBXL6 RETREG3 SMIM7 SEMA3B ZC3H15 HNRNPA2B1 BRD8 INTS13 NEURL4 CPLX1 BLTP1 NMU GPATCH8 VPS50 MINDY1 UNC5A TMEM263 ZNF318 PES1 RBM14 COASY CCDC57 ZNF483 OSBP2 PRKRIP1 MAPT SRPK1 GOSR2 INO80E MTDH GGT7 DLAT ITPR3 ABRACL UBA7 MAPK3 PPFIBP1 CENPW PSMA3 ITPR2 NME5 MYH7B CHST8 SRCIN1 CTCF SUN2 RASD2 NUDT12 CNOT9 TOP1 CHRNB1 MON1A POC1A SLC50A1 ACLY RGS14 CDK2AP1 TRPC4AP ITGB1BP1 MAGI2 ASPSCR1 AAGAB TRPM4 PAH SCLY APEH SMIM29 ASGR1 FLII CENPT CTTNBP2 IPO7 ZNF721 COPS3 UQCC1 HEXD ANAPC11 EPB41L4B DDB2 ZPR1 SIGIRR TNFSF13 MRPL11 QTRT1 MTA3 SEMA3F POM121 SMAD1 SMTN DUS1L ARHGAP27 NR1H3 NCAN ZCCHC10 CENPN SNX10 TRIM74 MPDU1 NFASC ATXN7L3 YIF1A CCDC92 ZSCAN32 DPEP2 MTHFD1 ABHD16A UCK2 RPH3A KNSTRN RASA3 ARRDC2 CERS4 RUSC1 HDGF DSCC1 TJAP1 PYCR1 SPAG4 MRPS18A PIGC ZNG1B XBP1 CAND2 SMYD4 DSTYK CCDC124 PELP1 TP53INP2 RASA4B AOC2 VEGFA KIAA0586 CC2D2A NCOR2 LYPLA2 ZNF280D STOML1 RUNDC3A ITGAV NISCH B4GALNT4 LRP3 GRM2 TSNAXIP1 BBS1 FGF1 EZH1 SLC7A10 CPEB4 FAM193B PLPP4 MTFR1L DLK2 RBM4 FKBP8 METTL8 POLR1C RAF1 PHAF1 CEP250 PCCB SLC38A11 PML MYO15A OGFOD2 TRAP1 RSPH9 MTERF2 ALDH16A1 SLC29A2 PLEKHM1 TRIM46 ARHGAP26 BRPF3 RAMP2 TEX264 MADD NT5DC2 INSL3 MNAT1 RPP14 FAM228A SETDB2 ANKS1A TFPI CSPG5 DMXL1 STMN1 WDR5 IFI35 HMOX2 SPHK2 SCYL3 RABL2A HERC3 GLYCTK ANKS3 PRRX1 GAL3ST1 STX17 CENPX LNP1 ABHD14A PDE6B CALCRL SMAD6 GORAB COG5 PSMB10 ISY1 LRRC73 ACBD4 ALG9 MYEF2 ATP6V0D1 RBM17 KCTD9 MACO1 SEMA6C ILF3 PCBP4 NFATC3 DLEU7 COQ8B BCAS3 MMP24OS EXTL1 AMPD3 STAT1 PTPN12 ALDOA SMARCD2 SEMA3G PPP6R3 ZNF484 ATP6V0A2 NCOA6 FRRS1L SNX14 ALYREF PTH1R DPY30 BECN1 ZC3HC1 HNRNPR KREMEN1 PNPLA2 LIPT1 GFOD2 GSAP IRAG1 SLC22A9 SIL1 ADAM15 SLC38A3 ZMIZ1 PLCD1 FLAD1 SLMAP PEMT SUGP1 REX1BD TRMT6 ST7L LTO1 ACAP1 COPZ1 WASHC3 CASTOR1 ORAI2 OGFOD3 PHF2 SMAD7 EYA1 LCAT SUCO ACSS2 IQSEC1 DNM2 ZFP36L2 UQCRQ PDLIM7 PMF1 EDEM2 ASAP2 MTRFR ACTN1 RIC8B TRAIP RPL17 FKBP10 HSD17B14 USP4 PBRM1 GLT8D1 DDX41 LRWD1 UQCC5 BIRC6 NFS1 VILL CDC27 PCNX4 CBX3 ACD GTF2H3 CCDC157 RILPL2 PPP6C RRP36 SEC24A MLXIPL GRK6 ERGIC3 COLGALT1 TMEM165 CCDC117 FGFR2 NUFIP2 IAH1 CTNNA1 PARP3 GASK1A MAST1 EML4 TMEM39A NCOA1 KCNN1 ANP32E LHX2 HERC5 C3orf18 HEMK1 TARS2 SLC27A1 GLYR1 CARD19 NICN1 IFT122 MAST3 TBC1D10A ARNT SELENBP1 RNASEH2B TCTN2 MAPKAPK5 RPRD2 WDR11 KXD1 CBFB PPIP5K2 DUS4L ST7 RHOA CHEK2 PAM TMCC1 DNM3 PLXND1 ZNF334 STAT3 MAFG TCEA3 BCS1L FLNB CAPZA2 E2F4 METTL27 CSTPP1 TSPOAP1 TLK1 NT5C3B CRABP2 GBA1 GPAA1 SAT2 ECI2 KLC2 ENTREP3 UIMC1 CREBBP RANBP10 GTF3C2 GATD1 LLGL1 CTNNAL1 SMUG1 EPC1 NFIX KYAT3 PLEC MGRN1 DENND6A MEGF11 PHF7 CLOCK POLD3 PITPNM2 ADAM23 KLC4 WDR83 P3H4 C16orf86 PRPF3 PXK SCN2A AARS2 MREG EME2 SHTN1 SNAP47 UBXN11 PLCG1 BAX C1D IP6K1 SIN3B SEC16A NSG2 ABCB9 PIP5K1A TNK1 ZNF664 MACIR ZFP64 RBMS2 LAMB1 ZNF385A CRY1 DLG4 DENND5A NLGN2 DOCK5 CYBC1 FAM53C DGLUCY KMT5B FGF11 ZDHHC1 ZNF76 CNNM2 KIF9 SEPTIN12 SLC25A22 ITSN2 KIFAP3 SREBF1 PPM1A TXNDC15 KMT5A IBTK RIPOR1 NCAM1 KIAA0408 EDC4 DNASE1 ABCC10 ATP1A2 RNF185 ZMYND8 TOP3A THADA MYO9B YIPF2 FLCN ALAS1 LRRC28 DAPK2 AFF4 IRF7 DOT1L LGI3 MRPL30 MARK4 KEAP1 SEPTIN8 FAN1 DDX55 FBXL16 CRHR1 RAD23A RRP9 CTDSPL SHC4 ANO8 MYL3 DHX58 RFLNA CCND3 CARM1 ABCE1 HYAL3 ZBED11 L3MBTL3 HMCES CDK18 DHX29 SSBP4 TYK2 ING3 KCTD20 FHOD1 SENP3 SHMT1 PIK3C2A PCYT2 CENPO PTS ECPAS TPCN2 CNBP OTUD4 CDIP1 MIEF2 COBLL1 RPLP2 BEST1 FAM13A SSPN TSPAN4 NPRL2 R3HDM2 ACY1 HMGCL HARS2 HSF4 MLX ALKBH5 PICALM MAPK8IP3 PGF CBX5 GHDC MVB12A PHYHIPL LSM4 DDAH1 LYSMD4 NAV3 KAT2A ETV5 RFNG ENKD1 TAMM41 FASN SETD2 RPL7L1 BCAP29 SPI1 VDAC2 F12 FDXACB1 DUS2 DRG2 PUF60 RUBCN ARHGAP12 PRMT7 YIPF3 SIDT1 ELMO2 ELP1 COL24A1 CCDC159 CCDC9B ANAPC1 PIGG TIMM8B PEPD HSPA4 IFRD2 ZDHHC24 TBC1D23 SLC38A6 EYA2 CASQ1 GRB14 CLK2 NT5M TMEM116 MRPL14 ANO10 MEIS1 ARHGAP9 FIRRM PLEKHH3 CRLS1 SMARCC1 DIXDC1 ELN NAGLU CPNE8 CCS WDR3 ABCA1 AFMID DCAF17 GOLGA1 IVD NAA80 CYTH1 SMG5 THBS3 MPHOSPH9 RBM6 ARHGEF11 TP53I3 GDPD3 POLH CUL7 ALG1 LEO1 CRIP3 NEIL1 UPP2 ZNF513 DOCK3 EFCAB12 RTBDN PNPLA6 JAK3 OPLAH PAM16 CUL9 REEP2 SYNGR1 KCNH6 SPRYD7 XPO5 NIT2 CHURC1 RABEPK PTGES3L BAP1 FCHO1 EPS8L2 DLG1 REV1 RAB43 FAM171B ABLIM3 SHC1 CES4A WNK2 LYPLAL1 CNTNAP1 TBL2 WDR82 TPPP3 BUD23 SLC6A1 PDE4C SHROOM1 SNRPC LDLR DNAJA3 KLF13 PPP3CC EXOC1 ETF1 RNF215 SPCS1 PAK6 SEC14L2 STAT5A INPP5J COL5A3 NAXD TEAD2 CACNA2D2 NPM2 LRIG1 BCL7B ZHX3 TTC7B RBL2 LMAN2 KIF22 RAB3A SLC30A10 PI4KB TRMT11 GPS1 RNH1 PACSIN1 AP3D1 CYC1 ECHDC1 TCF4 PRUNE1 YIPF4 FAM13B CLASP2 PPFIA3 COPG1

Column: pgen.1009814.s002.xlsx-Table_R_MSGgenes_GWAS_LDL-Locus
Genes (16): ST3GAL4 MTARC1 HNF1A HPR BRAP CILP2 PCSK9 LPA LDLRAP1 NPC1L1 HMGCR CETP IRF2BP2 SORT1 APOE LDLR

Column: pgen.1009814.s002.xlsx-Table_T_AD_MSG_vs_sPredixcan-ENSEMBLE_ID; pgen.1009814.s002.xlsx-Table_T_AD_MSG_vs_sPredixcan-Gene_symbol
Genes (8): RELB TRAPPC6A CEACAM19 MS4A6A PPP1R37 PVR APOC2 CLPTM1

Column: pgen.1009814.s002.xlsx-Table_U_LDL_MSG_vs_sPredixca-ENSEMBLE_ID; pgen.1009814.s002.xlsx-Table_U_LDL_MSG_vs_sPredixca-Gene_symbol
Genes (27): YIPF2 RAB3IL1 GEMIN7 ZNF627 DOCK6 MACO1 BCL3 ILF3 CACFD1 ST3GAL4 CEACAM19 ATXN7L2 LDAH EEF1D ECSIT POC5 GSTM3 PVR DHCR24 DHX38 TRAPPC6A TMEM116 FADS1 TMEM205 CCDC159 KANK2 POLK

Column: pgen.1009814.s002.xlsx-Table_V_SCZ_MSG_vs_sPredixca-ENSEMBLE_ID; pgen.1009814.s002.xlsx-Table_V_SCZ_MSG_vs_sPredixca-Gene_symbol
Genes (55): PPP1R10 SF3B1 PBX2 MRM2 MUSTN1 ZSCAN12 NEK4 ATF6B MOG BABAM2 RANBP10 FXR1 PMM1 CYP2D6 NELFE CYP46A1 ZNF184 PRRC2A SLC43A1 STAB1 SNRNP70 VARS2 DHX16 ZSCAN16 CLK2 FLT3LG PPT2 ANKRD13A BAG6 ZSCAN23 EIF5 GPANK1 HLA-DQB1 EGFL8 ZSCAN31 PSD PRSS16 HLA-DRB5 BTN3A2 ZSCAN26 GNL3 AS3MT TYW5 HLA-C ABHD16A SKIC2 PRRT1 H2AC6 PCCB VARS1 WHR1 ANAPC7 GTF2H4 WWP2 TRIM8
